Paper: PMC1473202
Gene lists read by software from the paper's tables and supplementary files (Rummagene). Names were converted to human gene symbols, whatever the organism studied; row order is not kept.

Column: 1471-2164-7-51-S3.xls-Feuil1-Genes_Names
Caption: (QRT-PCR) reactions were performed as previously described [42] for each of 15 genes (see [**Additional file 3**)  Additional File 3Primer/Probe information for the 15 genes analyzed by QRT-PCR. Shown in the table are the 15 genes (Genes Names), accession number, forward and reverse primers and probes with associated 5'-3' sequence, 5' position and size analyzed by QRT-PCR  Click here for file
Genes (15): ABL1, ACOT13, ALG8, BCAS2, CASP5, CCNB2, CXCL10, DNAJC13, ERBB2, MAPK4, RAB17, RAG2, RPS6KB1, TMPRSS5, WNT10B

Column: 1471-2164-7-51.nxml--Unnamed_0
Caption: the reference sample revealed a high agreement between array data and QRT-PCR data (Table **4**)  Gene by gene concordance of relative expression levels between platform data and sample-matched QRT-PCR dataGENECASP5RAG2TMPRSS5WNT10BMAPK4CXCL10RPS6KB1RME8ALG8THEM2ERBB2CCNB2RAB17BCASScore
Genes (13): ACOT13, ALG8, CASP5, CCNB2, CXCL10, DNAJC13, ERBB2, MAPK4, RAB17, RAG2, RPS6KB1, TMPRSS5, WNT10B
